Paper: PMC8222267 (part 3 of 3)
Gene lists read by software from the paper's tables and supplementary files (Rummagene). Names were converted to human gene symbols, whatever the organism studied; row order is not kept.

Column: 42003_2021_2327_MOESM8_ESM.xlsx-Cortex_RehVsCon-Unnamed_2
Caption: in both tissues in at least one condition (Fig. 3c, d and Supplementary Data **5**)  Supplementary Data 5
Genes (1039): ABCC2 ABCC3 ABCF3 ABRAXAS2 ACAD9 ACD ACO1 ACOT9 ACSF2 ACSL4 ACTR1B ACTR2 ACYP1 ADD1 ADD3 ADGRF5 ADGRG1 ADGRL2 ADI1 ADNP ADPRH ADSS2 AFAP1L2 AFDN AGO2 AGO3 AGPAT2 AGT AHCYL1 AIFM1 AIG1 AK3 AKAP17A AKT2 ALB ALCAM ALDH18A1 ALDH5A1 ALG2 ALKBH7 ANAPC4 ANGPTL1 ANGPTL3 ANK1 ANKRD13A ANKRD28 ANKRD44 ANKS3 AP1M2 AP1S1 AP2B1 AP2S1 APEX1 API5 APOA1 APOE APTX ARFGEF2 ARHGAP10 ARHGAP24 ARHGAP25 ARHGAP26 ARHGAP31 ARHGEF11 ARHGEF16 ARHGEF18 ARHGEF2 ARHGEF7 ARID1A ARMCX2 ARMCX3 ARSD ART4 ASB9 ASF1A ASH2L ASMTL ATG12 ATG7 ATL2 ATP11C ATP1B1 ATP2B1 ATP5ME ATP6AP2 ATP6V1C1 ATP6V1D ATRX AUH B3GAT3 BABAM1 BAG3 BCCIP BCL2L1 BICC1 BICD2 BLTP3B BLVRB BMP2K BOLA3 BTF3 BUB3 BUD31 BZW2 C11orf58 C11orf68 C18orf32 C1QA C1QBP C1orf50 C1orf52 C2CD2 C2orf69 C8orf82 C9orf78 CACYBP CAD CADM1 CADM2 CADM4 CALB1 CALCOCO1 CAPG CARD19 CARNMT1 CASP6 CAST CBX3 CCAR1 CCAR2 CCDC127 CCDC186 CCDC22 CCDC50 CCDC97 CCNY CCT2 CCT7 CD302 CD47 CD63 CDC26 CDH5 CDIPT CDK13 CDKN2AIP CEP170 CEP170B CERS2 CFDP1 CGNL1 CHCHD4 CHCHD5 CHID1 CLASP1 CLDN19 CLDN3 CLDN8 CLINT1 CLMN CLPB CMC1 CMTM4 CNIH4 CNNM2 CNOT1 CNOT10 CNOT3 COA1 COA3 COA5 COMMD10 COMMD5 COMMD7 COMTD1 COPS2 COPZ1 COQ5 COX7A2 CPB2 CPSF2 CPT2 CPVL CRBN CRKL CRNKL1 CRTC1 CSAD CSDE1 CSK CSRP2 CSTF2 CTBP1 CTBP2 CTCF CTNNAL1 CTSF CTTN CTTNBP2NL CUL3 CWC15 CWC27 CX3CL1 CXADR CYFIP1 CYP51A1 CYTH2 DAAM2 DACH1 DAP3 DARS2 DBT DCAF1 DCAF8 DCAKD DDAH1 DDX17 DDX21 DDX39A DDX42 DDX6 DEK DENND1A DEPTOR DGAT1 DGUOK DHCR7 DHDH DHODH DHRS7 DHX29 DHX30 DIABLO DIS3 DNAJB1 DNAJC17 DNAJC25 DNAJC6 DNAJC8 DNM3 DOCK1 DR1 DRG2 DTD1 DTNA EARS2 ECH1 ECM1 EFHD1 EFNB2 EGF EHBP1 EIF1AD EIF3C EIF4A3 EIF4B EIF4E2 EIF4G3 ELAVL1 ELMO3 ELMOD2 ELOA ELP4 ELP6 EMC7 EML4 ENO2 EPB41L1 EPB41L5 EPDR1 EPS15 EPS15L1 ERG28 ESAM ETFDH ETHE1 EXD2 EXOC3 EXOC6B EXOC8 EXOSC6 EXOSC7 EYA3 F13A1 F13B F7 FAAH FABP6 FAF2 FAIM FAM120A FAM162A FAM32A FAM3C FAM50A FAS FASTKD4 FBLIM1 FBN2 FBXO2 FDPS FGL2 FIBIN FKBP2 FKBP5 FKBP7 FKBP8 FLAD1 FLNB FLOT2 FMR1 FN3K FNDC3A FNTA FRMD8 FUBP3 FUCA2 FXYD6 G3BP2 G6PD GAA GABARAPL2 GADD45GIP1 GAK GALNS GAPVD1 GET4 GFM1 GGPS1 GID8 GIMAP7 GIT2 GLRX5 GLS GMPR2 GNA11 GNPNAT1 GOLGA3 GOLGA7 GOLIM4 GOSR1 GPAA1 GPAM GPAT4 GPD2 GPM6B GRPEL1 GSS GSTO1 GTF2F2 GTF2H1 GTF2I GUCY1A1 GUF1 HABP4 HACL2 HADHB HAX1 HCCS HCFC1 HDAC3 HDLBP HEATR5B HEXIM1 HGS HINT2 HK1 HMGCL HMOX2 HNRNPAB HNRNPD HNRNPDL HNRNPF HNRNPM HNRNPUL1 HPF1 HRAS HRG HSBP1 HSD17B10 HSD17B2 HSD17B7 HSP90AA1 HSPA12A HSPA1L HSPA4 HSPA4L HSPA6 HSPA8 HSPA9 HSPB8 HUWE1 HYOU1 IBA57 IDE IDI1 IGFBP4 IGSF3 ILF2 ILK IMPA2 INPP5B INPPL1 INSR IPO8 IPO9 ISOC2 ITIH1 ITIH3 ITIH5 ITM2B ITPKB ITPR3 ITSN2 JAK1 JAM2 JUP KARS1 KAZN KDM3B KDSR KIF21B KIF2A KIF5B KIFAP3 KIFBP KNG1 KPNA1 KPNA2 KPNA4 L3HYPDH LAMP1 LARP1 LARP4B LARS1 LBH LBP LBR LDHD LGALS8 LIAS LIG3 LIMS2 LMAN2 LMF1 LNPK LRATD1 LRCH4 LRPPRC LRRC1 LRRC40 LRSAM1 LSS LTA4H LYAR LYRM1 MACROD1 MAGED2 MAGOHB MAP1S MAP3K5 MAP4K3 MAPK14 MARCHF5 MARK3 MARVELD2 MAT2A MBP MCAM MCCC1 MCM3AP MDN1 MED8 METAP1D MFF MFN1 MFN2 MGAT2 MGST1 MGST3 MICALL1 MIGA1 MIGA2 MMAB MMP2 MON2 MOV10 MPI MPP1 MPP2 MRAS MRPL10 MRPL15 MRPL2 MRPL23 MRPL27 MRPL28 MRPL3 MRPL33 MRPL38 MRPL43 MRPL49 MRPL50 MRPL53 MRPS11 MRPS16 MRPS18A MRPS22 MRPS23 MRPS27 MRPS28 MRPS30 MRPS31 MRPS34 MRPS35 MRPS9 MSH2 MSH6 MSRB2 MTARC2 MTMR12 MTMR2 MTMR6 MTO1 MUL1 MYBBP1A MYDGF MYG1 MYO1E MYO7A MYOF NAA15 NAAA NAMPT NAP1L5 NAPG NBEAL1 NCEH1 NCOA7 NCOR2 NCS1 NDC1 NDRG2 NDUFAF3 NDUFB10 NDUFB4 NDUFB6 NDUFB7 NDUFB9 NDUFS5 NDUFS7 NECAP1 NECTIN1 NEK1 NEK7 NELFA NEO1 NF2 NFKBIE NHLRC2 NISCH NIT2 NKIRAS2 NLN NOP58 NOSIP NPEPPS NPM1 NR2F2 NR3C1 NRG1 NRP2 NSDHL NSF NSFL1C NSUN2 NT5C2 NUCB1 NUCLEOLIN NUDC NUDT16 NUDT21 NUDT3 NUDT5 NUDT6 NUFIP2 NUMA1 NUP107 NUP133 NUP205 NUP210 NUP214 NUP35 NUP37 NUP54 NUP58 OARD1 OAT OGA OSCP1 OSTM1 OXR1 OXSR1 P4HA1 PACS1 PADI2 PAIP1 PANK2 PAPLN PAPSS2 PARP9 PARVA PCBD2 PCDH1 PCID2 PDCD4 PDE12 PDE2A PDE4DIP PDGFRB PDK3 PDP1 PDS5A PDZD11 PEF1 PELP1 PEPD PEX6 PFAS PFDN2 PGAM2 PGGT1B PGLYRP1 PGM1 PHC2 PHF14 PHF3 PI4KA PIGG PIGQ PIGS PIGT PIGU PIK3C3 PIN4 PKN1 PLA2G4A PLAU PLCG1 PLD3 PLEKHA1 PLEKHA2 PLEKHA6 PLLP PLXDC2 PLXNA1 PLXNB1 PLXND1 PML PMM2 PMPCA PNMT PNPLA8 POGZ POLDIP3 POLR2D POLR2E POLR2L PPCS PPIH PPIL4 PPM1F PPME1 PPP1CA PPP1R18 PPP1R1A PPP2CA PPP5C PPT1 PPWD1 PRCC PRKAA1 PRKACB PRKAG1 PRKCZ PRKG1 PRKRA PRKRIP1 PRODH2 PRPF31 PRPF4 PRPS2 PRXL2B PSMA3 PSMA4 PSMA5 PSMA6 PSMB2 PSMB3 PSMB5 PSMB7 PSMC5 PSMD11 PSMD3 PSMD7 PTCD3 PTGES2 PTGFRN PTK2B PTPA PTPMT1 PTPN1 PTPN12 PTPN9 PTPRA PTPRG PTPRJ PTPRM PUM1 PURB PVR PYCR1 PYGB QDPR QKI QTRT2 RAB11B RAB18 RAB35 RAB3A RAB8B RABGAP1 RABL6 RAD23B RAF1 RALBP1 RALGAPA1 RALYL RAP1A RAP2C RARS1 RASA1 RASSF8 RBM14 RBMX RBP4 RCC1 RDH14 RECK RECQL REEP3 RENBP REPS1 RERG RETREG3 REXO2 RFC4 RFX5 RGS19 RHCG RHOT2 RIDA RIPOR1 RNASEH2A RNF40 ROCK1 RPA2 RPL11 RPL17 RPL18A RPL21 RPL22 RPL29 RPL36A-HNRNPH2 RPL37 RPL9 RPRD2 RPS15A RPS16 RPS6KA5 RRAGB RRM2B RRP12 RSU1 RTN4IP1 RUSF1 RUVBL2 SAMD4B SAP30BP SAR1A SARAF SBF2 SCAF4 SCAMP3 SCARB2 SCCPDH SCIN SCO2 SCYL2 SDF4 SEC11A SEL1L SELENOM SEPTIN8 SERF2 SERINC1 SERINC3 SERINC5 SERPINB6 SF3A1 SF3A2 SF3B1 SF3B2 SF3B3 SH3BP4 SH3PXD2B SHC1 SHFL SHMT2 SIK3 SIN3A SIPA1 SIRT2 SLC10A3 SLC12A6 SLC25A22 SLC31A1 SLC33A1 SLC34A2 SLC35B1 SLC39A14 SLC44A2 SLC75A1 SLC8A1 SLC9A3 SLCO2A1 SMAD2 SMARCA4 SMARCB1 SMARCC1 SMARCC2 SMARCD2 SMC1A SMC3 SMCHD1 SNRPN SNUPN SNW1 SNX18 SNX29 SNX30 SON SORL1 SORT1 SPCS2 SPG11 SPG21 SPR SPRYD7 SPTB SPTLC1 SQLE SRBD1 SRI SRPK2 SRRM2 SRRT SRSF10 SRSF3 SRSF4 SSBP1 SSR3 SSRP1 ST13 STAG2 STAMBP STAT3 STAU2 STK24 STK3 STMN1 STOM STRAP STRBP STX17 STX8 STXBP5L STXBP6 SUB1 SUCLG1 SUCLG2 SUGP2 SUMO3 SUN2 SUOX SUPT16H SUPT5H SVEP1 SVIL SYDE1 SYNCRIP SYNJ1 SYNPO2 SYTL4 TACC1 TACO1 TAF7 TAGLN3 TANC2 TARDBP TARS2 TBCA TCERG1 TCIRG1 TCN2 TEX10 TFCP2L1 TGFB1I1 THNSL1 THOC5 THUMPD3 TIMM10 TIMM17B TIMM23 TIMM29 TIMM50 TKFC TLK2 TM6SF1 TM9SF4 TMCO1 TMED4 TMED7 TMEM11 TMEM160 TMEM205 TMEM38B TMF1 TMLHE TMPO TMX3 TNPO2 TNS1 TOLLIP TOM1 TP53I3 TPP1 TPR TRAF6 TRAP1 TRAPPC1 TRAPPC2B TRAPPC4 TRAPPC8 TRAPPC9 TRIM2 TRMT1 TRMT10C TSC1 TSFM TSHZ3 TTC1 TTC12 TTC5 TTC7B TUBB1 TUBB4A TUBG1 TXN TXN2 TXNL1 TXNRD1 U2AF2 U2SURP UBE2G1 UBE2N UBE3B UBE4A UBL5 UBL7 UBQLN4 UBXN6 UCKL1 UGDH UNK UPRT UQCC3 UQCRC1 UQCRFS1 USE1 USP39 USP47 USP48 USP9X VAMP3 VAPA VAPB VEPH1 VILL VIRMA VMA21 VPS13D VPS25 VPS26A VPS39 VPS41 VPS45 VPS50 VTI1B VWA8 VWF WAPL WASF2 WBP4 WDR37 WDR45B WDR7 WDR82 WNK1 WWOX XPC XPO1 XPO4 XPO7 XRCC1 YARS2 YTHDF3 ZC3H13 ZC3H15 ZC3H18 ZC3H4 ZFP36L2 ZMYND8 ZNF326 ZNF512 ZNF628 ZNF638 ZNF652 ZRANB2

Column: 42003_2021_2327_MOESM8_ESM.xlsx-Cortex_RehVsDeh-Unnamed_2
Caption: in both tissues in at least one condition (Fig. 3c, d and Supplementary Data **5**)  Supplementary Data 5
Genes (5): CD38 COPG1 PSAT1 TACSTD2 TF

Column: 42003_2021_2327_MOESM8_ESM.xlsx-Medulla_DehVsCon-Unnamed_2
Caption: in both tissues in at least one condition (Fig. 3c, d and Supplementary Data **5**)  Supplementary Data 5
Genes (183): AACS ABCD1 ACSL3 ALB ALCAM AOX1 AP1S1 APOA2 APOB APOC2 APOD APOE ARCN1 ARFIP1 ATP2C1 B3GAT3 B3GLCT BAG3 C3 CA12 CAPS CDKN1B CHCHD10 CHCHD2 CLU CNNM2 COG4 COPS3 COX20 CROT CTCF CWC15 CYP51A1 DDX23 DHCR7 DIS3L2 DOCK5 DOP1A DPH5 DPYSL3 EFNB2 EHBP1 EIF2S1 EPM2AIP1 ERC1 FDPS FGL1 FKBP5 FN1 GDPD3 GET4 GFM1 GGT5 GLS GOLIM4 GPRC5C GRK2 HBS1L HEXB HMGCS1 HSD11B2 HSPA1L HSPA8 IDI1 IGFBP2 INIP ITIH4 ITPR2 KANSL2 LBP LIG3 LRATD1 LRPPRC LRRC40 LSS LTF MAP1LC3A MAP6 MDN1 ME3 MFAP1 MIPEP MROH1 MRPL28 MRPL44 MRPS22 MRPS26 MRPS27 MRPS31 MRPS34 MRPS35 MRPS7 MSI2 NAP1L5 NBEAL1 NCBP3 NDRG2 NDRG3 NEK1 NMRK1 NOP56 NOP58 NPM1 NR3C1 NSDHL NUDT16 NUDT21 NUP188 OAT OGDHL OTUD6B PAPSS2 PCOLCE PCYT2 PDZD11 PEX13 PEX14 PHYH PIGS PLCB3 PMM2 PMPCA PNKD POLDIP2 PROM2 PRPF4 PRPF6 PSMB9 PSMD5 RAC2 RAP1GAP RBM42 RBM8A RBP4 RCC1L RFC4 RPL26 SAFB SAR1A SASH1 SCD SLC13A3 SLC22A16 SLC37A4 SMARCA5 SRSF1 SRSF10 SRSF6 SYNRG SYTL2 TBC1D1 TBC1D4 TFIP11 THBS1 THOC5 THYN1 TIMM17B TIMM23 TMEM141 TNPO3 TOM1L1 TOMM20 TPM3 TRAPPC3 TRAPPC9 TST TTC12 TTC21B TUBAL3 UBQLN2 UPP2 VPS13D VPS29 WDR26 WDR5 WDR87 WRNIP1 XPC XPO4 YBX1 ZC3H13 ZC3HC1 ZNF638

Column: 42003_2021_2327_MOESM8_ESM.xlsx-Medulla_DehReh_overlap-Unnamed_2
Caption: in both tissues in at least one condition (Fig. 3c, d and Supplementary Data **5**)  Supplementary Data 5
Genes (113): AACS ABCD1 ACSL3 ALB ALCAM AOX1 APOA2 APOB APOC2 APOD APOE ARCN1 ARFIP1 B3GAT3 B3GLCT C3 CA12 CAPS CHCHD10 CHCHD2 CLU COPS3 CTCF CWC15 DOCK5 DOP1A DPYSL3 EHBP1 ERC1 FDPS FGL1 FKBP5 FN1 GDPD3 GET4 GFM1 GGT5 GLS GOLIM4 GPRC5C HBS1L HEXB HSPA1L HSPA8 IDI1 ITIH4 ITPR2 LBP LRATD1 LRPPRC LSS MAP1LC3A MDN1 ME3 MFAP1 MIPEP MRPL28 MRPL44 MRPS22 MRPS31 MRPS34 MRPS35 NAP1L5 NCBP3 NDRG3 NOP56 NSDHL NUDT16 NUP188 OAT OGDHL PAPSS2 PCYT2 PDZD11 PIGS PLCB3 PMPCA POLDIP2 PROM2 PRPF4 PSMB9 RAC2 RAP1GAP RBM42 RBM8A RBP4 RPL26 SLC37A4 SMARCA5 SRSF1 SRSF6 SYNRG SYTL2 TBC1D1 TBC1D4 THBS1 TIMM17B TMEM141 TOM1L1 TPM3 TRAPPC3 TST TUBAL3 VPS13D VPS29 WDR26 WDR87 WRNIP1 XPC XPO4 YBX1 ZC3H13 ZNF638

Column: 42003_2021_2327_MOESM8_ESM.xlsx-Medulla_RehVsCon-Unnamed_2
Caption: in both tissues in at least one condition (Fig. 3c, d and Supplementary Data **5**)  Supplementary Data 5
Genes (1811): AAAS AACS AAR2 AARS1 AASS ABCB1 ABCB7 ABCB8 ABCC2 ABCC3 ABCD1 ABCE1 ABCF3 ABHD10 ABHD11 ABI1 ABLIM1 ABR ACAA2 ACACA ACAD8 ACADS ACADVL ACAT2 ACBD3 ACBD5 ACE ACLY ACO1 ACOT11 ACOT7 ACOX1 ACOX3 ACSL3 ACSL5 ACSS3 ACTA2 ACTN4 ACTR2 ACTR3 ADA ADAM17 ADCY6 ADGRF5 ADGRG1 ADGRL2 ADI1 ADIPOQ ADIRF ADNP ADPGK ADPRS ADRM1 ADSS2 AFM AFMID AGK AGO2 AGPAT4 AGT AHCYL2 AIFM2 AK4 AKAP1 AKAP17A AKAP19 AKAP7 AKAP8L ALB ALCAM ALDH16A1 ALDH1A2 ALDH1A3 ALDH4A1 ALG12 ALG2 ALKBH7 ALS2 ANAPC7 ANGPTL3 ANKRD13A ANKRD28 ANKRD44 ANKS3 ANO6 ANP32E ANTXR2 ANXA11 ANXA3 ANXA7 AOC3 AOX1 AP2A1 AP2A2 AP2B1 AP2S1 AP3B1 AP3S1 AP4S1 APEH API5 APIP APLP2 APOA2 APOB APOC2 APOD APOE APOOL APPL1 APRT AQR ARCN1 ARFGAP2 ARFGAP3 ARFIP1 ARHGAP18 ARHGAP24 ARHGAP27 ARHGAP31 ARHGAP6 ARHGEF11 ARHGEF16 ARHGEF18 ARHGEF2 ARHGEF28 ARIH1 ARMC10 ARMC6 ARMC8 ARPC1B ARPC3 ARPP19 ARRB1 ARSB ASAH1 ASAP2 ASB9 ASCC3 ASF1A ASH2L ASMTL ASPM ASPSCR1 ATE1 ATF7 ATG12 ATG16L1 ATG3 ATIC ATL1 ATL2 ATL3 ATP11B ATP13A1 ATP13A3 ATP23 ATP2B4 ATP5F1D ATP5F1E ATP5IF1 ATP6AP2 ATP6V0A1 ATP6V0D1 ATP6V1B2 ATP6V1C1 ATP6V1G1 ATP7A ATP9A ATRX ATXN10 ATXN2L AUP1 B3GAT3 B3GLCT BAG1 BAG6 BAK1 BAZ1B BBOF1 BCAS2 BCAS3 BCCIP BCKDHB BCKDK BCL2L2-PABPN1 BCL9L BCLAF1 BCR BDH1 BHMT BICC1 BIN3 BIRC6 BLNK BLTP1 BLTP3B BMP2K BNIP1 BOLA1 BROX BTD BUB3 BUD31 BZW2 C11orf58 C11orf68 C11orf91 C17orf75 C18orf32 C1QBP C1QC C1orf50 C2 C2CD5 C2orf69 C3 C4BPB C6 C8A C8B C9 C9orf78 CA1 CA12 CAB39L CACNA2D1 CAD CALCOCO1 CALCOCO2 CALD1 CALM1 CALR CALU CANX CAPN1 CAPN7 CAPS CASKIN2 CASTOR1 CAVIN1 CBR4 CC2D1B CCAR1 CCDC12 CCDC22 CCDC50 CCDC9 CCDC90B CCDC97 CCS CCT3 CCT4 CCT5 CCT6A CCT8 CD151 CD2AP CD44 CD47 CD93 CDC37L1 CDC42BPG CDC50A CDC73 CDH13 CDH5 CDK13 CDK18 CDK4 CDK5RAP3 CDK6 CDKAL1 CDKN2AIP CEP170B CEP250 CEP41 CERS2 CERS4 CERT1 CETN2 CFAP20 CFDP1 CGGBP1 CHCHD10 CHCHD2 CHCHD6 CHCHD7 CHD7 CHI3L1 CHM CHMP4C CHN1 CHP1 CIAO1 CIAO2A CIAO3 CIAPIN1 CIC CLASP1 CLDN19 CLDN3 CLDN5 CLDN7 CLDN8 CLIP1 CLPP CLPTM1 CLTA CLTB CLU CMAS CMC1 CMC4 CMPK1 CNBP CNOT12 CNOT9 COA3 COA4 COA5 COASY COG1 COG2 COG3 COG5 COG6 COG7 COL1A1 COL22A1 COL3A1 COL6A5 COMMD2 COMMD4 COMMD8 COPG2 COPS3 COPS6 COPS7A COPS8 COQ3 COQ5 COX17 COX18 COX7A2 CP CPB2 CPNE1 CPNE2 CPS1 CPSF6 CPT1B CPT2 CPVL CRACDL CRBN CRKL CRTC1 CRTC2 CRYL1 CRYZL1 CSRP2 CST3 CSTF1 CTCF CTDP1 CTH CTNNAL1 CTNNBL1 CTNND1 CTR9 CTSB CTSC CTSF CTTN CTTNBP2NL CUL1 CUL3 CUL4B CUL5 CUL7 CWC15 CWC22 CX3CL1 CXADR CXorf38 CYB5R1 CYBC1 CYFIP1 CYP2U1 CYP7B1 CYRIA CYTH2 D2HGDH DAG1 DAP3 DARS1 DARS2 DCAF1 DCPH1 DCPS DCTN2 DCTN5 DCTN6 DCUN1D1 DDAH2 DDHD2 DDX17 DDX19A DDX39B DDX3X DDX46 DDX5 DDX6 DECR2 DENND2D DERL1 DFFA DGAT1 DGKA DGUOK DHRS12 DHRS7 DHRS7B DHX15 DHX30 DHX32 DHX36 DICER1 DISC1 DLGAP4 DMAP1 DMXL1 DNAJA3 DNAJB12 DNAJB6 DNAJC1 DNAJC19 DNAJC3 DNAJC6 DNAJC8 DNAL1 DOCK5 DOCK7 DOCK9 DOP1A DPAGT1 DPCD DPF2 DPY30 DPYSL3 DR1 DSTN DTNA DUT DYNC1I2 DYNLL2 DYNLRB2 ECE1 ECHDC3 ECHS1 EDC3 EDC4 EFEMP1 EFHD1 EFL1 EHBP1 EHBP1L1 EHHADH EHMT2 EIF1AD EIF1AX EIF2D EIF2S2 EIF3A EIF3B EIF3C EIF3F EIF3H EIF3I EIF3M EIF4E2 EIF4EBP1 EIF4G2 EIF4H EIF5 EIF6 EIPR1 ELAC2 ELAVL1 ELL2 ELMO1 ELMO3 ELOC ELP2 ELP3 ELP4 ELP6 EMC1 EMC10 EML3 ENAH ENGASE ENO1 ENOSF1 ENTPD5 EOGT EP300 EPB41L1 EPB41L2 EPB41L3 EPB41L5 EPHB1 EPHB4 EPN2 EPS15 EPS8L2 ERC1 ERGIC1 ERI3 ERO1A ESAM ESRP2 ETFA EVPL EXD2 EXOC2 EXOC5 EXOC8 EXOG EXOSC6 EXOSC7 EYA3 F10 F9 FABP3 FAF1 FAF2 FAHD1 FAM13A FAM162A FAM169A FAM185A FAM3C FAS FAT1 FBL FBLN1 FBLN2 FBLN5 FBXL20 FBXO2 FBXO3 FBXO40 FDPS FDX1 FECH FERMT1 FERMT2 FGA FGB FGD4 FGL1 FGL2 FHIP1B FHL1 FHL2 FHL3 FHL5 FIBIN FIBP FKBP2 FKBP5 FKBP9 FLII FLNB FLOT2 FMC1-LUC7L2 FMN1 FMNL3 FMO3 FN1 FN3K FN3KRP FNBP4 FOCAD FTO FUBP3 FUCA2 FUS FYCO1 FYTTD1 G3BP1 G3BP2 GAB1 GABPA GALNT11 GART GATAD2A GATC GATD1 GBP6 GCC2 GDE1 GDI1 GDPD3 GEMIN5 GET4 GFER GFM1 GFM2 GFPT1 GGA1 GGA2 GGT5 GHITM GIGYF2 GIMAP7 GIT2 GJB1 GLIPR2 GLRX3 GLS GLYAT GLYR1 GM2A GMPS GNA11 GNA14 GNAI2 GNAQ GNAZ GNE GNG2 GNG5 GNL1 GNL2 GOLGA7 GOLIM4 GOSR1 GPAA1 GPAM GPAT4 GPKOW GPM6B GPRC5C GPT2 GRB7 GRHPR GRIPAP1 GRN GRPEL1 GRWD1 GSDME GSK3B GSN GSR GSS GSTK1 GSTZ1 GTF2H1 GTF2I GTPBP4 GUCY1A2 GUCY1B1 GUF1 GULP1 HABP4 HACD3 HAT1 HBS1L HCCS HCFC1 HDAC3 HDAC6 HDGF HDHD2 HDLBP HECTD1 HECTD3 HEXB HEXIM1 HIBADH HIP1 HIP1R HM13 HMBS HMGB2 HMGN3 HMOX2 HNRNPAB HNRNPD HNRNPDL HNRNPH1 HNRNPH3 HNRNPL HNRNPU HOOK1 HP1BP3 HPCAL1 HPRT1 HPX HRG HSD17B10 HSD17B7 HSD17B8 HSDL1 HSPA12A HSPA1L HSPA4 HSPA4L HSPA8 HSPA9 HTT HYKK HYOU1 IARS2 IBA57 ICAM1 IDE IDI1 IFT122 IGFBP4 IK IKBIP IL18 ILF2 ILF3 ILK IMMT IMPA1 INPP1 INPP5B INTS1 INTS11 INTS8 IPO11 IPO4 IPO8 IQGAP1 IQSEC1 IRAK3 IRF2BP1 IRF2BPL IRF3 IRF6 ISCA1 ISOC2 ITCH ITGA1 ITGA10 ITGA3 ITGA6 ITGB1 ITGB5 ITIH3 ITIH4 ITM2B ITPR2 IVD IWS1 JAK1 JCAD JPT2 KANK1 KANK2 KANK3 KATNAL1 KCNJ16 KCTD12 KDM1A KHDRBS1 KHSRP KIDINS220 KIF21B KIF2A KIF3A KIF3B KLC1 KLC4 KLHDC7A KPNA4 KRT19 KRT23 KYNU L2HGDH LAGE3 LAMB1 LAMC1 LAMP1 LANCL1 LAP3 LARP1 LARP4 LARS1 LARS2 LBHD1 LBP LBR LDAH LEMD3 LENG8 LGALS3 LIAS LIMA1 LIMCH1 LIMD1 LIPT2 LIX1L LMAN2 LMAN2L LMBRD2 LMF1 LNPK LPCAT2 LPGAT1 LPP LRATD1 LRCH1 LRCH3 LRCH4 LRP1 LRPPRC LRRC1 LRRC47 LRRC8A LRRFIP1 LRRK2 LRSAM1 LSS LTA4H LUC7L3 LUZP1 LYPLA1 LYRM7 LZTFL1 MACF1 MACROD1 MAGED2 MAGOHB MAIP1 MAOA MAOB MAP1LC3A MAP2K4 MAP2K6 MAP3K5 MAP3K7 MAP4 MAP7D2 MAPK9 MAPKAP1 MAPRE2 MARK3 MARS2 MAT2A MAT2B MAVS MB MBP MCAM MCAT MCCC1 MCCC2 MCFD2 MCM3AP MDH2 MDN1 ME2 ME3 MECR MED18 MED8 MELTF METAP2 METTL14 METTL3 METTL9 MFAP1 MFN1 MFN2 MGME1 MGST1 MGST3 MIA3 MICAL1 MIEF1 MIGA2 MIMS1 MINDY3 MINK1 MIPEP MKRN1 MKRN2 MLST8 MLYCD MMAA MMAB MMP2 MMRN2 MOB4 MOCOS MOCS3 MON2 MORC2 MORC3 MORF4L2 MOXD1 MPC2 MRPL10 MRPL13 MRPL16 MRPL19 MRPL20 MRPL22 MRPL24 MRPL28 MRPL33 MRPL37 MRPL38 MRPL39 MRPL41 MRPL44 MRPL45 MRPL46 MRPL49 MRPL53 MRPL57 MRPL58 MRPL9 MRPS12 MRPS15 MRPS16 MRPS18A MRPS18B MRPS22 MRPS23 MRPS28 MRPS30 MRPS31 MRPS34 MRPS35 MRPS5 MRPS9 MRRF MSH2 MSH3 MSH6 MSRA MTARC2 MTFP1 MTFR1L MTIF3 MTMR12 MTMR14 MTMR9 MTO1 MTOR MTPAP MTREX MTRF1L MTRR MTSS1 MVB12A MVK MYCT1 MYD88 MYDGF MYG1 MYH10 MYH14 MYL6B MYLK MYO1H NADK NAE1 NAGA NAMPT NAP1L5 NCBP3 NCEH1 NCKAP1 NCKIPSD NCLN NCOR1 NCOR2 NDC1 NDRG3 NDST1 NDUFAF4 NDUFB10 NDUFB4 NDUFB6 NDUFC1 NDUFS5 NDUFS6 NDUFS7 NDUFV2 NEBL NECAP1 NECTIN1 NECTIN2 NECTIN3 NEK7 NEK8 NELFA NELFB NELFCD NELFE NEMF NFKB1 NFKB2 NFXL1 NFYC NHEJ1 NHLRC2 NHSL3 NIPSNAP2 NIPSNAP3A NISCH NIT2 NKIRAS2 NKTR NLN NME3 NME7 NMI NMNAT1 NMRAL1 NOB1 NOLC1 NOP56 NOSIP NPM1 NPTN NR2C2 NR2F2 NRBP1 NRF1 NSDHL NSUN2 NTN4 NUCKS1 NUCLEOLIN NUDCD1 NUDT12 NUDT16 NUDT2 NUDT3 NUP133 NUP153 NUP155 NUP188 NUP214 NUP35 NUP50 NUP58 NUP62 NUP85 NUP88 NUP93 NUP98 NUTF2 NXN OAT OCIAD1 OGA OGDHL OMA1 OPA1 OPLAH OSBPL11 OSBPL3 OSCP1 OSGEP OSTC OXCT1 OXNAD1 OXSR1 P4HA1 PACSIN3 PAFAH1B2 PAIP1 PAK4 PANK4 PAPSS2 PARD3B PARS2 PARVB PCBD1 PCBD2 PCBP2 PCIF1 PCM1 PCMT1 PCNA PCNT PCP4L1 PCYT2 PDCD11 PDCL3 PDE4DIP PDIA3 PDK2 PDLIM1 PDLIM3 PDLIM4 PDP1 PDPK1 PDS5A PDZD11 PDZD8 PEF1 PELP1 PET100 PEX5 PEX6 PFDN2 PFDN5 PFKM PGAM2 PGAP3 PGLYRP1 PGM3 PHAF1 PHAX PHC2 PHF14 PHLDB2 PHYHD1 PI4KA PICALM PIGG PIGK PIGR PIGS PIGT PIGU PIK3C2A PIK3C3 PIK3CA PIK3R1 PIN4 PIP4K2A PIP4K2C PIP4P1 PIP5K1A PISD PITHD1 PKN1 PKN2 PKP2 PLAU PLBD2 PLCB3 PLCD1 PLCL1 PLEKHF2 PLG PLRG1 PLSCR3 PLXDC2 PLXNA2 PMM1 PMPCA PMPCB PMVK PNKD PNPLA6 PNPLA8 POFUT1 POGLUT1 POGZ POLB POLDIP2 POLDIP3 POLR2A POLR2B POLR2D POLR2E POLR2L PPFIBP1 PPID PPIE PPIG PPIL3 PPM1A PPM1G PPME1 PPP1R12A PPP1R18 PPP1R9A PPP2R2A PPP5C PPP6C PPP6R1 PPWD1 PQBP1 PRAF2 PRDX2 PRDX4 PREB PRKAR2B PRKCB PRKCE PRKG1 PRKRA PRKRIP1 PRMT5 PROM2 PROS1 PRPF31 PRPF4 PRPF40A PRPS2 PRUNE1 PSMA4 PSMA6 PSMB1 PSMB5 PSMB6 PSMB7 PSMB9 PSMC4 PSMD2 PSMD3 PSMD4 PSMD7 PSMG1 PTCD3 PTDSS1 PTDSS2 PTEN PTGES PTGES2 PTGFRN PTGR1 PTK2 PTK2B PTMA PTPA PTPMT1 PTPN12 PTPN13 PTPRA PTPRJ PTPRQ PTRH2 PTRHD1 PTTG1IP PURA PVR PYGB PYROXD2 QARS1 QKI QRICH1 QRSL1 QSOX1 QSOX2 RAB11FIP1 RAB11FIP2 RAB17 RAB1B RAB23 RAB28 RAB2B RAB35 RAB3A RAB5A RABEPK RABGAP1 RABL6 RAC2 RAC3 RAD23A RAD23B RAF1 RALYL RAN RANBP1 RANBP17 RANBP3 RANGAP1 RAP1A RAP1GAP RAP2C RAPGEF3 RARRES2 RARS1 RARS2 RASA1 RASIP1 RASSF8 RBBP7 RBKS RBM10 RBM14 RBM26 RBM42 RBM47 RBM8A RBMS3 RBMX RBP4 RBSN RCC1 RCC2 RCN3 RCOR3 RDH14 RECK REEP3 RELCH RENBP REPS1 RERG RETREG2 REXO2 RFTN1 RFX5 RGS19 RGS3 RHOA RHOT1 RHPN2 RICTOR RILPL1 RIPK1 RIPOR1 RMDN1 RNASE4 RNF114 RNF121 RNF20 RNF40 ROCK1 RP2 RPA2 RPA3 RPF2 RPL10A RPL13A RPL14 RPL18A RPL21 RPL26 RPL27A RPL29 RPL30 RPL34 RPL35A RPL36A-HNRNPH2 RPL37 RPL7A RPL9 RPS11 RPS12 RPS18 RPS23 RPS4X RPS6 RPS6KA5 RRP9 RSF1 RSL1D1 RSRC2 RSU1 RTCB RTF1 RTF2 RTKN RTN3 RTRAF RUVBL1 RXRA S100A13 SACS SAE1 SAMD4B SAMM50 SAP30BP SAR1B SARAF SARM1 SART3 SBF2 SCAF11 SCAF4 SCAMP3 SCAMP4 SCARF2 SCFD1 SCFD2 SCO1 SCOC SCRIB SDC1 SDF4 SDR39U1 SEC11A SEC13 SEC23A SEC31A SEC61B SEC63 SEH1L SEL1L SELENOF SELENOM SEPTIN11 SEPTIN6 SEPTIN7 SERF2 SERINC3 SERPINA5 SERPINB6 SERPINF2 SETD3 SF3A3 SF3B1 SF3B2 SF3B3 SF3B4 SFXN1 SFXN2 SH2D4A SH3BGRL SH3BP4 SH3GL1 SH3GLB1 SH3GLB2 SH3YL1 SHFL SIL1 SIPA1L1 SIRT2 SIRT3 SKAP2 SKIC8 SLC12A4 SLC12A6 SLC12A7 SLC16A2 SLC16A4 SLC17A5 SLC1A1 SLC22A11 SLC25A1 SLC25A13 SLC25A21 SLC25A40 SLC25A46 SLC27A4 SLC35B1 SLC37A4 SLC39A8 SLC3A1 SLC41A3 SLC44A2 SLC46A3 SLC5A10 SLC5A11 SLC67A1 SLC6A19 SLC75A1 SLC9A6 SLCO4C1 SLTM SMAD5 SMARCA5 SMDT1 SMG1 SMIM12 SMNDC1 SMYD2 SMYD5 SNAP23 SNAPIN SNRNP40 SNRPA SNRPA1 SNRPC SNRPD2 SNUPN SNX33 SON SORL1 SORT1 SPAG1 SPAG9 SPATS2 SPATS2L SPG11 SPG21 SPINT2 SPON1 SPR SPTAN1 SQLE SRA1 SRBD1 SRPRA SRRM2 SRRT SRSF1 SRSF3 SRSF4 SRSF6 SRSF7 SSB SSBP1 SSBP2 SSH3 SSR4 SSRP1 ST14 ST3GAL1 STAM STAMBP STAT2 STAT3 STAU2 STK10 STK26 STK3 STK38 STK4 STMP1 STOM STRAP STRIP1 STRN STRN3 STT3A STT3B STX11 STX18 STX4 STXBP3 STXBP6 SUCLG2 SUMF1 SUMO3 SUN1 SUPT5H SUPV3L1 SURF1 SVEP1 SVIP SWAP70 SYNJ1 SYNRG SYPL1 SYTL2 SYTL4 SZRD1 TAB1 TACO1 TACSTD2 TAF12 TAGLN2 TALDO1 TAMM41 TANC1 TANGO2 TAOK3 TARS2 TAX1BP3 TBC1D1 TBC1D15 TBC1D17 TBC1D22A TBC1D23 TBC1D4 TBCC TBCEL TBCK TCEA1 TCEA3 TCERG1 TCOF1 TCP1 TEFM TEX10 TFF1 TFG TGFB1I1 TGFBI TGFBRAP1 THBS1 THBS4 THG1L THNSL1 THNSL2 THOC2 THOP1 THRAP3 THUMPD1 THUMPD3 THY1 TIAL1 TIMM17B TIMM29 TIMMDC1 TIMP3 TJAP1 TJP1 TKTL1 TLN1 TM2D3 TM9SF4 TMA7 TMCC3 TMCO1 TMED4 TMED7 TMEM109 TMEM11 TMEM120A TMEM120B TMEM135 TMEM141 TMEM160 TMEM201 TMEM205 TMEM263 TMEM38B TMEM70 TMEM72 TMF1 TMOD2 TMPO TMSB4X TMX1 TMX3 TMX4 TNFAIP2 TNPO2 TNS1 TOM1L1 TOMM34 TOR1A TOR1AIP1 TOX4 TPI1 TPM3 TPR TPRG1L TRA2A TRABD TRADD TRAP1 TRAPPC1 TRAPPC13 TRAPPC3 TRAPPC6A TRAPPC6B TRAPPC8 TRIAP1 TRIM2 TRIM28 TRIM33 TRIM36 TRIM38 TRIM47 TRIR TRMT112 TRPV4 TSC1 TSC22D4 TSFM TSG101 TSHZ3 TSLIG3A TSPAN6 TST TSTD1 TTC1 TTC19 TTC5 TTC7A TTLL12 TTN TUBAL3 TXN TXNDC12 TXNL1 TXNRD1 TXNRD2 U2AF2 UACA UAP1 UBA1 UBA2 UBA5 UBAC1 UBE2H UBE2Q1 UBE2R2 UBE2Z UBE3A UBE3B UBE4A UBL7 UBLCP1 UBR1 UBR4 UEVLD UFC1 UFL1 UGT1A1 UIMC1 UMPS UNC119B UPF1 UQCC1 UQCRC2 UROD USO1 USP10 USP16 USP24 USP39 USP4 USP5 UXT VAMP3 VAMP8 VASN VASP VAV2 VCAM1 VCL VCP VDAC3 VEPH1 VIM VIPAS39 VIRMA VKORC1L1 VMA12 VMA22 VPS11 VPS13D VPS16 VPS29 VPS39 VPS41 VPS4B VPS50 VPS53 VPS8 VRK2 VTA1 VTI1B WARS2 WASF2 WASHC3 WBP4 WDR1 WDR11 WDR13 WDR18 WDR26 WDR33 WDR45B WDR48 WDR7 WDR87 WFDC2 WRNIP1 WTAP WWC3 WWOX WWP2 XPC XPNPEP2 XPO1 XPO4 XPO6 XRCC1 YAP1 YARS2 YBX1 YIPF5 YLPM1 YME1L1 YTHDC2 YTHDF2 YWHAG YWHAH YWHAZ ZC2HC1A ZC3H13 ZC3H15 ZC3H4 ZC3H7A ZCCHC8 ZFP36L2 ZFYVE19 ZMPSTE24 ZMYND8 ZNF503 ZNF568 ZNF598 ZNF638 ZNF768 ZSCAN29 ZW10 ZZEF1

Column: 42003_2021_2327_MOESM8_ESM.xlsx-Medulla_RehVsDeh-Unnamed_2
Caption: in both tissues in at least one condition (Fig. 3c, d and Supplementary Data **5**)  Supplementary Data 5
Genes (374): AAMP AASDHPPT ABCC4 ABI2 ACAT1 ADAR ADCK1 ADO ADSS1 AGPS AHCTF1 AIF1 AKAP12 AKAP8 AKT1 ALPL AMBP AMPD3 ANAPC4 ANKRD17 ANKRD46 ARFGAP1 ARHGAP10 ARHGAP26 ARHGEF1 ARHGEF17 ARHGEF7 ARL5A ARL6IP1 ARMCX3 ASAP1 ATP6V1B1 BAG5 BCAR1 BCL10 BTN3A1 CADM4 CALB1 CARHSP1 CARNMT1 CARS1 CASP3 CASP6 CCDC127 CCNY CD38 CDC42EP1 CDC42EP4 CDH11 CDH6 CELF1 CHMP4B CLASP2 CLPTM1L CLYBL CNIH4 CNOT3 CNOT7 CNP COMMD5 COMMD9 COPB1 COPS4 COPS5 COQ8A CRPPA CSNK1A1 CSNK2A2 CSNK2B CSTF3 CTPS2 DCAF8 DDOST DEK DLG3 DNAJA1 DNM2 DNTTIP2 DPEP1 DTD1 DYNC1LI1 DYNC1LI2 ECPAS EEF1B2 EEF1G EGFLAM EIF4A3 ENOPH1 ENY2 EPB41L1 EPCAM ERBIN ERP29 ESD EXOSC2 FAM120A FARS2 FARSA FBLIM1 FBN2 FBXO38 FKBP10 FKBP8 FNTA FXYD6 GABARAPL2 GAK GALE GBA1 GBF1 GCFC2 GET3 GGA3 GGCX GHDC GIT1 GLA GLOD4 GMFG GNG7 GNPNAT1 GOLGA4 GOLM2 GSPT2 GSTM3 GTF2F1 GYS1 H1-10 HDAC4 HDGFL2 HDHD3 HLA-DRA HSD17B12 HSPA6 HTRA1 IFIT1 IGFBP5 IKBKG IL33 INPPL1 IPO5 ITGAM ITIH1 KIAA1217 KIFBP KLC2 LETM1 LLGL1 LLGL2 LPIN2 LTN1 LUM LYAR MAD1L1 MAGIX MAPK3 MAPKAPK2 MAPRE3 MARK2 METAP1 MFAP5 MGAM MICU3 MOCS1 MOCS2 MRPL11 MRPL15 MRPL4 MRPS11 MRPS33 MTM1 MTMR10 MTMR6 NAGK NAGLU NCOA5 NEDD8 NFIA NGLY1 NIBAN1 NPLOC4 NUCB1 NUDCD2 NUDT19 NUDT6 NUFIP2 NUMB NUP210 ODR4 OGFR OGT OSBPL1A OSTM1 OTC OTUD7B OXA1L OXSM PARD6B PATL1 PAWR PBDC1 PCBP4 PCDH1 PCF11 PCMTD1 PDCD4 PDIA6 PDS5B PDXP PEA15 PEAK1 PFDN4 PGGT1B PGLS PHB2 PHYHIPL PIK3R4 PITPNA PLCG1 PLIN3 PLXNA1 PLXNB2 PON3 PPIL4 PPP1R21 PPP1R8 PPP2R1A PPP2R5A PPP2R5D PPP3CC PRCC PRKAB1 PRKACB PRKAG1 PRKCD PRNP PRPF3 PRPSAP1 PSMC3 PSME3IP1 PTCD2 PTPN11 PXDN RAB12 RAB14 RAB21 RAB3GAP2 RAB5B RAD21 RAE1 RBBP4 RBBP9 RBM15 RBM17 RBM22 RBM25 RCSD1 RETSAT RHCG RHEB RILP RNF213 RNPEP RPAP3 RPL22 RPL38 RPL8 RPS14 RPS16 RRAGB RSBN1 RTN4 RWDD1 S100A12 S100A8 SAFB2 SAP18 SART1 SCARB2 SCIN SCO2 SDC2 SDF2L1 SEC23B SEC24D SEPHS1 SERPINB5 SERPINF1 SFRP1 SGK2 SGPL1 SGTA SH3BGRL3 SH3PXD2B SIGMAR1 SIK3 SIN3A SLAIN2 SLC10A3 SLC22A2 SLC2A5 SLC30A1 SLC30A9 SLC38A10 SLC39A7 SLC43A2 SLK SMAP2 SMARCD2 SMOC1 SNW1 SNX1 SPAG7 SPARC SPART SPTLC2 SRP9 SRSF9 STAG2 STAT5B STMN1 STX2 STX5 SUPT16H SUPT6H SYNJ2BP SYNPO2 TBCD TFCP2L1 THSD7A TIMM13 TIMM8B TIPRL TMEM115 TMEM214 TMOD3 TNS2 TOLLIP TOP2B TP53I11 TP53I3 TP53RK TPPP3 TRAPPC11 TRAPPC12 TRMT1 TRMT5 TRNT1 TSC22D1 TSEN54 TSLIG3C TTR TUBB1 TXLNA TXNDC9 UBAP2L UBFD1 UBQLN1 UBR2 UCHL5 UQCC2 USP46 VAPB VKORC1 VPS26A WDR77 WDR81 XPO7 YY1 ZFPL1 ZFR ZFYVE1 ZNF326 ZRANB2
